Paper: PMC7748298
Source: Rummagene, which extracts columns of genes from supplementary tables. Genes are given as human symbols even where the study used another organism, and not in the table's order.

Column: v1.xml-Table_1-Cytokine
Genes (14): IL13, IL5, CCL5, IL10, CX3CL1, CXCL10, EGF, CCL2, IL18, IL2, IL17A, IL6, IL4, VEGFA
